Paper: PMC13741722
Gene lists read by software from the paper's tables and supplementary files (Rummagene). Names were converted to human gene symbols, whatever the organism studied; row order is not kept.

Column: v1.xml-Table_1-Gene
Genes (5): BAX, BID, CDCA8, CREB1, GAPDH
